Paper: PMC7882618
Source: Rummagene, which extracts columns of genes from supplementary tables. Genes are given as human symbols even where the study used another organism, and not in the table's order.

Column: fcell-08-629994.nxml--Gene
Caption: (Figure 1B). Cosegregation analyses were performed in 65 pedigrees of the 73 families (Supplementary **Table 2**)  Prevalence of Disease-Causing Variants in 138 Chinese adRP families and mutation type for each geneadRP geneARL3CRXIMPDH1PRPF31PRPF6PRPF8PRPH2RHORP1SNRNP200TOPORSxlRP geneRP2RPGRarRP geneEYSFAM161AUSH2AadCORD geneRIMS1Not solvedTotal
Genes (17): RIMS1, RP1, EYS, TOPORS, PRPF8, PRPF31, FAM161A, USH2A, RP2, SNRNP200, PRPH2, IMPDH1, ARL3, PRPF6, RHO, CRX, RPGR
